Paper: PMC10119310 (part 3 of 5)
Gene lists read by software from the paper's tables and supplementary files (Rummagene). Names were converted to human gene symbols, whatever the organism studied; row order is not kept.

Column: 41598_2023_33059_MOESM4_ESM.xlsx-KEGG-geneset-IL8
Caption: contained the information of 186 KEGG pathways and the corresponding gene sets (Supplementary Table **S1**)  Supplementary Table S1
Genes (95): C1S VDAC2 ATP5PF COX7A2L MAOA ADCY7 PIK3R3 ITGA10 TRAF6 NRG4 TAS2R10 ALDH4A1 PLA2G4E CSK IDH2 UGT2B15 POLR2D TGFB3 PTCH1 TPM3 EXOSC9 PDE4D TUBB2B CYCS TPM4 ADH6 PLCB2 SERPINF2 THBS3 CD8B CDC25C ALDH9A1 CDK4 NHLRC1 DNASE2B CD9 NFATC2 PLCG2 RALGDS CLCF1 CLDN16 ALYREF CCL24 PHOSPHO1 IL5 HLA-DRB5 TBK1 E2F3 ADCY1 TNFRSF10C AKR1C2 PIK3R2 NFATC3 TAB2 TGFB1 PLCZ1 PRKCG NFKBIB MET PLIN1 PRKAA1 UGT2B17 PIK3R1 ATP6V1E1 SHC1 LAMA5 ATP5ME PAK5 BTRC PDGFD CBLC COX6A2 SH2B2 ADCY3 OR51B5 RAB31 CHRM2 IFNE ADCY8 PTPRM GLI3 PIK3CG UGT2B10 TUBB6 PIP5K1C CD40LG AMHR2 GGT7 HRAS STAT5B KRAS TGFBR1 PRLHR RPL21 RELA

Column: 41598_2023_33059_MOESM4_ESM.xlsx-KEGG-geneset-MAPK9
Caption: contained the information of 186 KEGG pathways and the corresponding gene sets (Supplementary Table **S1**)  Supplementary Table S1
Genes (93): DDX39B GGT5 PTK2B TRAF6 SDHA UGT2B15 TP53 HRAS ITPR1 KLRC1 INPP5E CALML3 AOX1 SLC9A6 LTBP1 ATP6V1B2 TAS2R31 NFKBIA CSH1 HLA-DRB1 NFATC1 MAPK8 PRKCB IDH1 PIK3CG PDE6A STING1 RALB FGF3 UBE2N IFNG HSP90AA1 CDH1 RAP1A ADCY9 TRAF5 LCLAT1 EXOSC10 CYCS OR10J5 ITGA10 OSMR PDGFC LAMB1 GLI3 CRKL DUSP4 SERPINE1 CYP4A22 CD6 C3 CSF2RB VDAC3 TCF7L1 IDE GSK3B THBS2 GNAI1 PTCH1 NLRC4 PAK5 LTA PRKCD CD8A PIK3C3 ACTC1 CDC20 TGFB3 STAT5A UGT2A1 SRC AGA CKMT2 ARPC5L RAB11A CCND1 SGCD SPHK2 AKR1C1 SOCS3 PROC RPS3A CLDN23 PIK3R2 UGT2B7 TOMM40 MAP3K14 NTN1 PRKX POLR2C NECTIN4 ALDH3A2 ADCY8

Column: 41598_2023_33059_MOESM4_ESM.xlsx-KEGG-geneset-IL12B
Caption: contained the information of 186 KEGG pathways and the corresponding gene sets (Supplementary Table **S1**)  Supplementary Table S1
Genes (90): GSK3B MSH3 BCL2L1 CCL4L2 PLCB1 CALML3 TCIRG1 SKP1 IL20 TGFBR1 ALDH1A2 TUBB C1QB EDC3 ATP6V1B1 UBE4B LCK ATP6V1A TRAF3 CDC25A GALM AP3M2 FGA ATP5MC3 KIR3DL3 INPP5D HLA-DRA TRADD PPARD SDHA PLN TPM4 RAP1A IL1RAP ITPR2 RPL10A ACTG1 FABP3 BMP8B PIK3C2B IFNGR1 CACNG5 RAF1 LEFTY1 YWHAZ COL1A2 THBS1 KRAS TP53 SGCD SGCG HLA-DPA1 WNT16 E2F2 IL3 RHOH LAMA4 UQCRQ ALDH3A1 PRKCA CD8B NPFFR2 RAPGEF3 PRIM1 SOS2 CWC15 CCND1 PAK1 DHRS4 CCL16 HPGDS PIK3R1 CLDN17 HSPB1 PTEN ARAF FGF4 FLOT1 OCRL MAPK8 GNAI2 UCK1 MYH3 PLCG1 CSF2RA CYP1A1 IL1B TRAF6 UGT2B4 PYCR2

Column: 41598_2023_33059_MOESM4_ESM.xlsx-KEGG-geneset-MAPK10
Caption: contained the information of 186 KEGG pathways and the corresponding gene sets (Supplementary Table **S1**)  Supplementary Table S1
Genes (85): CACNA2D4 SERPINE1 VWF ATP6V0D2 ATP6V1E1 ATP5F1D ADCY6 CD40 ACTC1 PIK3R5 UPB1 ATP5MC2 POLR3A L1CAM SLC18A1 CRK IGSF5 IL1B PIK3C2G GNPAT UGT2B17 CDC6 PLA2G2C ADCY9 PIK3R2 SYK PI4KA MGRN1 DCPS HCK YWHAZ SEC61A1 OCLN TGFB2 H2AC12 PLCG2 RALA AMH FGF1 LAMA5 EGFR HLA-DRB3 SGCG LRRC4C YWHAH TAB2 TP53 CAMK4 VEGFA FBXW11 HSP90B1 OR2H1 PRIM2 KRAS RPS27L UGT1A5 TAAR6 DDX23 CD44 CCND2 BDKRB1 CDKN2B SGCA FABP5 TRAF2 WNT16 GUCY1A2 ITGA10 PDGFC ACTB CHMP4A CDC42 ACSL5 MYH2 MAPK14 CYP3A43 PLCB3 PIK3CA ODC1 KLRC2 ALDOA ADH7 CCNE2 PIK3R3 CACNG4

Column: 41598_2023_33059_MOESM4_ESM.xlsx-KEGG-geneset-MAPK11
Caption: contained the information of 186 KEGG pathways and the corresponding gene sets (Supplementary Table **S1**)  Supplementary Table S1
Genes (84): ITGB8 NFKB2 PPP2CB TAP2 TUBAL3 TGFB1 SLC18A2 TJP1 CCND3 RELA PRKCE DHRS4L2 IRAK2 CD7 PLCB1 FABP6 NTSR2 TXNRD2 TNF PRPF18 FZD2 SH2B2 PAK1 CDC42 GSK3B COX6A1 BCL2L1 FAS ATP6V1C1 MAPK12 UGT2B15 PIP4K2A ADAM10 BTK ZYX PAPOLB YWHAZ PDCD6IP PLG ADCY2 CALM3 AK5 CDK4 DNAH1 SEMA3C BMP5 PEX2 RBX1 PTGDS SGCA RASGRP1 GNPAT MYH4 CDKN1B MYBPC3 FGF2 COXFA4L2 CDC20 NLRP3 IFNB1 FYN TGFBR1 CYP1A2 C1QA ADCY7 ADIPOQ GSTK1 ARSA NF1 HLA-DPB1 DLD IL1B IL6 PDGFA PIK3CB PXN MYLK TRAF2 RAP1B RPS3 CAMK2A GP6 PRKCA ITGA8

Column: 41598_2023_33059_MOESM4_ESM.xlsx-KEGG-geneset-MAP2K2
Caption: contained the information of 186 KEGG pathways and the corresponding gene sets (Supplementary Table **S1**)  Supplementary Table S1
Genes (83): EGF C2 ARHGDIA CACNA2D4 PXMP2 IRF7 ITGA8 IBSP OR7G2 H3-3A GNAI3 SGCB CMPK1 ARAF CCNB1 CRKL CDK4 OCLN LAMB1 BUB3 ADCY6 PLA2G4E CYCS BBC3 TPM3 GIT1 DCP1B PDGFB GMPR PIK3C2A PLK1 ATP6V0C GNA11 VEGFD PLCE1 CYP1B1 RAC2 SOS2 PRKCB COXFA4L2 CSNK2B FGD1 RPS2 IRAK1 APLNR LPCAT4 GNG7 PLA2G2D RDH16 MYH7B BMP6 TANK FHIT ADCY5 SMAD9 FABP7 CBLB FGF22 LDLR IL1R1 PIM1 DLAT CD5 PLA2G12A GAB2 G6PC2 ICAM2 MET CDC5L PIK3R3 RBX1 KIR2DS4 MAG ATP6V1B2 CDK6 ACTN2 CX3CL1 MYH7 CYP2A6 NLRP1 RAP1B ATP5MC1 CTSD

Column: 41598_2023_33059_MOESM4_ESM.xlsx-KEGG-geneset-MAP2K3
Caption: contained the information of 186 KEGG pathways and the corresponding gene sets (Supplementary Table **S1**)  Supplementary Table S1
Genes (79): SF3B5 ATP5PB POLR3K NFKB1 VTN LEFTY2 TH ADH6 ADCY7 PEX26 NME5 RHOQ CSF2RA IRAK1 CBLC SIAH1 BDNF ACSL5 ACTN3 UGT1A9 SGCB TAPBP NFATC2 ATP6V1B1 OR7G3 SKIC8 SERPINC1 TGFB3 VCAN NAIP DDB2 PPP1R12A MYO10 ATP6V1D YWHAG PAK3 CACNG2 CYLD LAMB4 BLNK CYP2A7 KRAS MYH6 EGLN1 NMUR1 ALDOB IFNA5 EPO PLA2G12A CALM3 IL23R SSX2IP ADCY1 IRS2 GNG5 CTSB MRPL13 ITGA10 HLA-DQA1 CXCL12 PLCB4 CAMK2B PIP5K1C CHRM3 CDC42 UQCRH CDKN1A C1R TRAF1 YWHAZ SRC PTEN PPP2CA CYCS RALBP1 PLA2G4E RAF1 PIK3CD PDGFB

Column: 41598_2023_33059_MOESM4_ESM.xlsx-KEGG-geneset-IL12A
Caption: contained the information of 186 KEGG pathways and the corresponding gene sets (Supplementary Table **S1**)  Supplementary Table S1
Genes (79): ADH7 LAT VHL CDH1 CD8A CD55 ARSB CBL YWHAE SGCD PLCB3 PPP2R1A TRADD ATP5F1E ACSL1 HLA-DQA2 G6PC2 XCL1 TNR RASGRP4 UQCRFS1 CTNNA2 PEX3 ITGA6 TBXAS1 SEMA5A CHUK TP53 PTPN11 RPL17 CTNNB1 PIK3CG HLA-DPA1 PRKCB EGF COX7A2L RALGDS TBL1Y CTNNA1 CNOT8 PLCG1 OR10A2 HLA-F MYL9 KRAS C1QC PDE7B PIK3AP1 C1S MYH9 CAMK2D RRM2B CACNG2 STEAP3 FGF21 GPAT4 WASL BIRC2 SRC ADCY3 PRKAG1 ATP6V1C1 FOS RDH5 CCND2 YWHAH SNRNP40 PDGFD PIK3R3 ADIPOQ PDE3A SLC25A31 UGT2A1 NEDD4L PDGFRA ATP6V1A SMAD7 IFNA4 GPR83

Column: 41598_2023_33059_MOESM4_ESM.xlsx-KEGG-geneset-MAPK13
Caption: contained the information of 186 KEGG pathways and the corresponding gene sets (Supplementary Table **S1**)  Supplementary Table S1
Genes (78): PRKCB PRKX NFASC CASP9 HSP90AA1 SGCG PRKAR1A ALDH1A3 GABRQ NFKBIA HLA-DQB1 SLC27A6 TP53 IL9R CD47 SHC3 DAG1 SOCS3 RPL15 ARHGEF11 DNTT COX5A E2F3 RAF1 PLCG1 PAPOLG MAP3K2 AGRP PEX6 CDK4 CCNE1 CAMK2G ATG5 PRPF31 H2BC12 ATP6V0C ACTN4 ARHGDIB OR10V1 CHKA UQCRC2 LDHA PIK3R1 ROCK2 CALML5 CXCL5 TUBA3E PPP1R12A PRKCA CYP1A2 CCNB2 PPP2R1B YWHAH ACAP3 CD8B PIK3CG NFATC2 SYK ANAPC13 IFNA2 C3AR1 HLA-DPB1 CCND1 UGT2B10 TCIRG1 ATP5MC3 PPP3CB MYH8 PAK1 PDE5A CXCL2 SHC2 PIP4K2C PIK3R3 NLK PNP WNT5B PLA2G4A

Column: 41598_2023_33059_MOESM4_ESM.xlsx-KEGG-geneset-MAP2K1
Caption: contained the information of 186 KEGG pathways and the corresponding gene sets (Supplementary Table **S1**)  Supplementary Table S1
Genes (74): TGFB3 SGCA ACTN1 PPP3CA E2F3 CAV1 PTTG2 PLPP1 CCNB1 CHMP5 DCC TCF7L1 UGT2B7 CDK5R1 PRKACA RIGI PLCB3 PLCB4 CXCL11 SV2A CCND1 PRKAG1 TNF CACNG3 CSF3 PRKAR2A ACTN2 TP53 ARAF PTEN YWHAG CDKN1B PLG HMGCS2 TAP1 BAD COX10 ATP5MC2 PLCG2 KCNMB1 FGR C3 RPL36A PXMP4 IPPK SNW1 GNS BCL2 MOS MYH11 DNM1L HSP90AB1 PIK3R2 E2F2 MAX PLA2G4E ALDH3B1 TPM3 HLA-E SIAH1 G6PC1 NFATC1 LTB4R2 COX8A POLR1B GJA1 MPL PDC ADH6 ICAM1 PRKCA HLA-DQA1 POLD4 VEGFD

Column: 41598_2023_33059_MOESM4_ESM.xlsx-KEGG-geneset-MAP2K7
Caption: contained the information of 186 KEGG pathways and the corresponding gene sets (Supplementary Table **S1**)  Supplementary Table S1
Genes (77): E2F3 ADCY8 ALDH3B2 AR GNB3 SPRED2 DCC PNPLA4 IL1B PIN1 CLDN10 YES1 PGM1 ARAP2 PIK3R1 HLA-DRB1 GNAI1 PRKCA E2F2 ERN1 UGT2A1 BTK ADCY5 EHHADH CCND2 C3AR1 PIK3CA UQCRC1 GUCY1A2 YWHAE CALML3 C1QB ADCY2 DDB1 CTNNB1 MAP2K2 ITGA8 MAP2K1 ITGA2 YWHAG SMAD6 TAB1 ACTN4 CXCL6 CARD11 LAMA2 GNAQ COX8A CRK MYH3 G6PC1 PLPP2 OR7A10 BCL2L1 UPP2 MYH10 COX7C IFNA1 DHX15 HBEGF PRKAR1B CAMK2A MYC CD44 KCNMA1 PPT2 PIK3R3 NRXN1 KIR2DS3 RPL12 CALM3 CREB3L3 PEX10 HLA-DQA2 LILRB3 CDKN1A DUSP10

Column: 41598_2023_33059_MOESM4_ESM.xlsx-KEGG-geneset-MAP2K6
Caption: contained the information of 186 KEGG pathways and the corresponding gene sets (Supplementary Table **S1**)  Supplementary Table S1
Genes (72): UGT2B4 HSPA8 PIK3R2 PRKACB CREB3L4 PIK3CG HTR2A PIK3R5 FGF9 SHISA5 CREB3L3 BMPR2 RAET1G DAG1 WBP11 CTPS2 IFNA5 ATP6V1E1 CACNG2 ABCD2 BIRC2 LYPLA2 RPL13 ADCY1 FER MAVS ACTN3 GNAQ CDC42 DNASE2 ADCY5 HLA-DQB1 CFD YWHAE SGCB MYH2 PAK2 ATP5MC1 TRAF4 UBC PIK3R3 TGFB2 IL1R1 ACTN1 OCLN RHOA IQSEC2 IL6 PGR CCR2 GPI PIK3CB AGTR1 FHIT CLDN8 LAMA2 EGF GNAS CALM3 DET1 PIK3CA IRS1 GNB2 COX7C E2F2 HLA-DPA1 ALDH1A3 CYP3A43 NLK ADCY9 DNM1 OR13C5

Column: 41598_2023_33059_MOESM4_ESM.xlsx-KEGG-geneset-IFNA17
Caption: contained the information of 186 KEGG pathways and the corresponding gene sets (Supplementary Table **S1**)  Supplementary Table S1
Genes (70): HLA-DRA SORT1 CCL25 HSP90B1 MAPK9 BDKRB2 PPARG MAP2K1 UNC5D OR9G4 PIK3CD IFNK GDF6 POLR2J2 TNXB HNRNPU HLA-F UGT1A9 CDC42 PIK3CB ALDH3B1 CAMKK1 RPL41 ADCY6 C3 IFNA4 PLA2G2C CCNA2 RNF7 TUBA3C CACNG2 RHOA CAMK2B ADCY3 CCNB1 PLA2G3 ATP5PB CLDN2 CSF1R HLA-DPB1 FGF8 HLA-C GJA1 PTPN1 KIR2DL4 C1QA BAIAP2 IL2RA CACNG3 PEX7 GALR1 IRAK3 PIK3CA ASIP SOS2 PIK3R3 CYCS PPP1R17 CCL24 UGT2B17 PIK3R1 PLCB4 MARCKS PRKACG UQCRHL MYL3 PPID CCNE1 EREG ATP6V1B2

Column: 41598_2023_33059_MOESM4_ESM.xlsx-KEGG-geneset-IFNA21
Caption: contained the information of 186 KEGG pathways and the corresponding gene sets (Supplementary Table **S1**)  Supplementary Table S1
Genes (72): ARHGEF12 PPP1R12A LAMA3 CANX SRGAP2 C1R PTPN6 MET PRKACA PIK3R2 SRD5A2 CAMK2D MYH4 ADCY2 BUB1 PDE1C GNAI3 BIRC2 PPARD NCF1 ASAH1 ACSL5 CLDN6 ORC3 SDHD CAMKK2 ITGA6 ITGB8 CSF3 ATP5F1A TNNT2 HLA-B CDK6 PPP3CB UQCR11 ATP5F1E BMPR1A AGTR2 DHDH AGPAT1 SOS2 OR10H5 CTNNBL1 PIK3CD PIK3CB PLA2G3 RPL10 ACTN2 DHX58 HLA-DQA1 ALDH3B2 RPS6KB1 CDA CTNNA3 LYN MAPK10 PLA2G2C SHH BCL2 CCNG1 UGT2B15 ARAF ADCY7 PTPN11 GNAI2 FGF7 IFNA2 DAG1 PRKX CRKL KITLG H2AC11

Column: 41598_2023_33059_MOESM4_ESM.xlsx-KEGG-geneset-IFNA6
Caption: contained the information of 186 KEGG pathways and the corresponding gene sets (Supplementary Table **S1**)  Supplementary Table S1
Genes (69): CDK6 PIK3CD AP4E1 GSTO2 LAMB4 MYH7 IFNLR1 CAMK2G OR4P4 GNG4 LCP2 CALML3 ADCY5 COX5A ACSL1 GNAO1 FGFR2 NCK2 CREB3L2 RAF1 SDHB PTPN6 HNRNPK PEX13 CYSLTR1 C1QC NT5M ACTN3 ATP6V1B1 PLCG1 UBE2U RPL39 RPS6KB2 PKMYT1 PRKCD TBK1 PRKCG HLA-DOA ADCY1 GUCY1A2 MYL2 MYL9 FGF6 TLR4 CALML6 BACE1 SSTR5 PDCD1 PLCG2 IRS4 LAMA2 CRKL SEMA6C CACNG3 CCND3 IL6R HLA-E PLA2G2D BCL2L1 TGFBR2 HLA-DQA2 CCNE1 UQCRQ PRKACB KIR2DS1 ACTB CYP3A43 BMPR1B LMO7

Column: 41598_2023_33059_MOESM4_ESM.xlsx-KEGG-geneset-IFNA7
Caption: contained the information of 186 KEGG pathways and the corresponding gene sets (Supplementary Table **S1**)  Supplementary Table S1
Genes (68): PRKACG HTR2C OR2C1 FGF5 ARAP3 PRKX HLA-DQB1 BCL10 CFI PPP3CA ITGA6 ASAP3 KIR2DL2 TGFBR1 SSTR4 FYN PRKCG MAP2K1 SHC1 ITGA2 UGT1A9 PAK5 TRA2A SOCS2 PEX12 PARD6A HLA-DOB SHC2 TAB1 MYH6 CCNB3 ACSL3 SDC3 LPCAT2 MC1R GNA14 DUT CLDN5 TGFB1 PRKACA SPDYA PLD1 SCD5 RPL11 FGFR4 PRKCH POLA1 PIK3CD SDHC MAPK9 BIRC2 CCND1 GNAQ PTTG2 CCDC6 PLCG2 MYL3 UGT2B10 GNG3 CDC42 GALNS GNAZ ACVRL1 UBE2Z SEMA6B GAB1 STING1 CALML3

Column: 41598_2023_33059_MOESM4_ESM.xlsx-KEGG-geneset-IFNA8
Caption: contained the information of 186 KEGG pathways and the corresponding gene sets (Supplementary Table **S1**)  Supplementary Table S1
Genes (71): SFN RPL8 PLCZ1 ASAP2 UGT2B7 ADCYAP1R1 FGFR3 PLA2G12A EHHADH PINK1 MYH9 PIK3CG GSTO2 WNT3A IFNW1 UBA7 HLA-A ACP1 POLR3H ACOX1 MAPK10 ACSL4 PRKCB SRC HTR2B MET PPP3CB PDE1B KIR2DL3 PLN H3C7 IL4 TNNT2 GNAI1 PLA2G2C SERPING1 DNAH2 SHC2 IFNA1 SNRNP200 ATP6V1G3 FGF3 PRKAB2 RASGRF1 RIPK2 OR1F1 ACVR2B ITGB8 ATP6V1C1 PAK3 ATF4 NFATC2 PLA2G2D APC MAPK11 PRKAR2B THBS1 CDK2 NRXN2 PDE3A AP4M1 ITGA2 NCOA4 CLDN1 MITF APBB1 PRKCD CDK1 ITGA1 MAPK3 PTEN

Column: 41598_2023_33059_MOESM4_ESM.xlsx-KEGG-geneset-IFNA10
Caption: contained the information of 186 KEGG pathways and the corresponding gene sets (Supplementary Table **S1**)  Supplementary Table S1
Genes (69): TSC2 VHL PLA2G2D FGF4 ICAM1 RPL9 SLC25A6 TSHR GNG10 PEX14 MAP2K2 AGPAT2 PLCG2 AZI2 OR1D2 UGT2B10 CD2 PTPN1 PIK3CG KRAS MAPK11 PRKCA ITGA1 MASP2 KLRC4 MYH8 FGFR1 TUBB8 PRKACB CISH CSF3R E2F1 RAC2 ATP6V0C ESPL1 TLR2 PRKCE ACVR2A HDAC1 RAB11B CCNG2 ATP5PF PSAPL1 HSPA1L PDE2A RHOA CALM3 PIK3R3 PRKAB1 PIAS4 FOS DVL3 PIK3R1 CAMK4 COX7B UCKL1 TNF MYL2 UGT2B4 TP53 ITGA6 PI4KB TGFB3 SEMA3D ILK PLA2G4F PLCG1 LAMA2 ACSL3

Column: 41598_2023_33059_MOESM4_ESM.xlsx-KEGG-geneset-IFNA13
Caption: contained the information of 186 KEGG pathways and the corresponding gene sets (Supplementary Table **S1**)  Supplementary Table S1
Genes (63): IL7 PARD3 EPHB4 COX7A1 SH3BP2 FOS H4C4 TFDP1 PLA2G12A UGT2B7 CALM3 THBD CAMK2A NFATC1 FGF14 RAPGEF1 BCR GNAI2 HSPA1B UBA1 CXCR3 SP1 BCL2 PIK3R1 CLDN10 POLR2J3 PRKCQ ACVR1 RHOA CYCS ANAPC10 CLDN16 PLA2G2D TGFB2 PDE1C NLRX1 RAB11FIP5 PLA2G2A DVL2 IDUA PRKAA2 RPL13A CSF2RA GRIK1 PPP3CA TUBA8 SORBS1 PLD1 UGT2B17 ACSL4 ARPC2 CDC42 BAD PRKACG CCND3 OR10A4 MYH11 CACNG5 FGF1 PTPN6 AGXT ITGA2 CDK4

Column: 41598_2023_33059_MOESM4_ESM.xlsx-KEGG-geneset-IFNA14
Caption: contained the information of 186 KEGG pathways and the corresponding gene sets (Supplementary Table **S1**)  Supplementary Table S1
Genes (63): CASK FYN ADSS1 MAP2K2 FGF17 ZBTB17 CDC26 PIK3CA INS OR5B3 PDGFA MYL3 PLCG2 PRDX1 CLDN23 CHKB GNG11 EPHB6 WNT16 COX6B2 INPP5E BMP4 UGT2B15 UBE2NL NFATC2 CSF3R ADCY3 PIK3R2 COX7A2 CXCR4 CACNG4 FCGR2C CDC42 IDS IRAK4 ITGB8 SDHA LYN ITGA1 UQCRHL IRF7 IL9 FGF2 POLR1A HDAC2 RPL7A MAPK13 CD37 NFYC GRB2 SLC2A4 CAMK2B LAMC3 BID TRAF6 TSHB CALML6 RBSN RBM22 RAC1 UGT2B4 CYBA PIK3CG

Column: 41598_2023_33059_MOESM4_ESM.xlsx-KEGG-geneset-IFNA16
Caption: contained the information of 186 KEGG pathways and the corresponding gene sets (Supplementary Table **S1**)  Supplementary Table S1
Genes (59): TCF7L1 CLDN8 GRIK2 E2F5 GNAI3 RNF125 HSPA2 FGF16 CACNA1D OR7D2 POLR3B PIAS4 MADCAM1 MTOR PLA2G12A COX4I2 PIK3CB SEMA4D ANAPC11 PISD MYH10 ACTN2 TUBA4A PDGFRA PRKAA1 SV2B ATP6V0C CD2 COX6C HLA-DRB1 ATP5F1A CAMK2D IL7R CLCF1 PPP1CC NFATC1 CDK1 TNNT2 MAP2K1 PECR PTPN5 CDH1 LYN PIK3CG ESAM DAAM1 CALM3 H4C12 TGFB2 PTPRC PRKCD MAP2K2 UGT2B17 PDGFB GNGT1 ADA RPS26 TP53 HSP90AA1

Column: 41598_2023_33059_MOESM4_ESM.xlsx-KEGG-geneset-MAPK3
Caption: contained the information of 186 KEGG pathways and the corresponding gene sets (Supplementary Table **S1**)  Supplementary Table S1
Genes (60): CAMK2G BMP2 MAPK9 TRAF5 KIR2DS5 TTN HSPA1A KIT GALC PLA2G4A NECTIN2 UBE2J1 HSP90AB1 FGF21 HLA-DRA ACSL1 MAPK1 MAP2K1 COX17 IL17B ESPL1 ACTN4 GRIK3 CX3CL1 NFYA COXFA4L2 CHD8 FAS MAP2K7 COX7A2L HLA-DRB1 MKNK1 CAMK2D PPP1CB FGF10 CD3D ENTPD4 OR56B4 AIRE MYL2 ENTPD8 DSP VAV3 PIK3R1 TCF7L1 SDC2 CLDN2 MACROH2A2 PIK3CG TNC AGAP1 E2F3 UGT2B15 ADCY2 IL12RB1 IL4 PLD2 SLC25A5 RPS27 SEMA4B

Column: 41598_2023_33059_MOESM4_ESM.xlsx-KEGG-geneset-RAC1
Caption: contained the information of 186 KEGG pathways and the corresponding gene sets (Supplementary Table **S1**)  Supplementary Table S1
Genes (58): POLE2 IL12B CD3E CDC27 RAC3 CGN CXCL12 DFFA PCYT1B ATP5F1B OCRL ZMAT2 COL11A1 CAMK2G FGF11 PAK2 TRAF3 DES NFYB PRKCG FBXO4 ADCY1 TGFB1 PIK3R2 COX5A MAP2K3 ADCY4 ACVR1C DNM3 FZD3 SOCS2 MAPK10 GNPTG GNGT2 E2F2 ACTG1 FRAT1 SLC25A4 ACTB ANAPC10 GRAP2 MARCKSL1 CDH1 RPS25 GRIA4 ITPA PAK1 OR13F1 FYN NCSTN IL1R2 PEX11A FOXO1 PIK3R1 SDC4 H4C6 HLA-DRA PRKCQ

Column: 41598_2023_33059_MOESM4_ESM.xlsx-KEGG-geneset-MAPK1
Caption: contained the information of 186 KEGG pathways and the corresponding gene sets (Supplementary Table **S1**)  Supplementary Table S1
Genes (53): IQGAP1 CCR10 GRB2 DVL1 FASN COX6B1 PLA2G5 CACNG5 KIR3DL1 MAGED1 MAPK9 SDC1 LAMC3 ACTN3 SEMA4F IL5 RPS6KA2 E2F4 ITGA10 CASP9 RAD21 CLDN6 PDE8A PRKACA ACOX1 PDGFRA CACYBP H2AZ2 CD38 ITGA6 AGAP2 TUBA1C TGFB1 GRID1 NEU1 IL13 ATP5PF GPAT2 PIK3R2 HLA-F GSN PRPF6 ACTN1 XCL1 CTNNA3 CBLC RPS29 CYCS PIK3CA OR13C4 ADCY3 POLR1C CDC42

Column: 41598_2023_33059_MOESM4_ESM.xlsx-KEGG-geneset-IRF3
Caption: contained the information of 186 KEGG pathways and the corresponding gene sets (Supplementary Table **S1**)  Supplementary Table S1
Genes (55): CD3G POLE4 MYL11 PRKACB BUB1B CDK2 OR13C3 CACNA2D3 CRK IL12RB2 FGF12 M6PR UBE2A MAPK11 PIK3CB PLA2G12B COL11A2 NECTIN1 TRAF2 CALML6 ECI2 RPS6KA3 PHKG1 PDE9A RPLP1 HRAS ARFGAP1 MAPK13 KIR3DL2 OSMR TJP1 MAPK3 CXCL5 DFFB RCOR1 PIK3R2 DHX16 GAB2 GRID2 H4C3 ADCY2 PLCB2 SP1 RHOA CCND2 ATP5F1C ADCY4 ACTN2 CTSB CACNG4 PIK3CG MYL9 TGFB3 OCLN LCAT

Column: 41598_2023_33059_MOESM4_ESM.xlsx-KEGG-geneset-IKBKG
Caption: contained the information of 186 KEGG pathways and the corresponding gene sets (Supplementary Table **S1**)  Supplementary Table S1
Genes (52): CYCS ITGA2 HSP90AB1 ITGA8 PLA2G12B TYRP1 PPP1CC MC1R IL11RA PDE1B GUSB PI4KA OR2T11 TJP2 CCNE2 VAV3 ADCY3 CRLS1 ACTN3 BAD SPHK2 CD1B CCL4L2 HLA-E ANAPC11 CUL1 ADCY1 PVR IL10 RRM1 CDC27 RPS27A PIK3CA F11R MAP2K1 H4C11 HMMR CROT BMP7 UQCRHL MAPK10 CDC25B RBX1 ARAP1 COX8A PIK3CD MAP2K2 U2AF1 CXCR4 GNAQ TUBB1 NFATC2

Column: 41598_2023_33059_MOESM4_ESM.xlsx-KEGG-geneset-MAPK8
Caption: contained the information of 186 KEGG pathways and the corresponding gene sets (Supplementary Table **S1**)  Supplementary Table S1
Genes (52): IFNA17 HLA-DRB1 IL12A RRM2 UBB TGM2 OR13C8 ACSL3 ANPEP GPD2 SLC25A6 MAP2K1 MAPK13 PIK3CB FGF13 HUWE1 SRC CASP8 PPP1CC TP53 RPLP0 CYCS LAT NFATC1 NOX1 CDC25C AP3S2 H4C2 WNT4 PRPF38A RB1 CXCL11 NUDT9 TSPO PTPRC CACNA1C ATP6V1F MAPK11 SDC2 CYC1 ITGB8 CHMP4B TGFBR2 BMP8B CALR CLDN5 EPHB1 ITGA1 CTNNB1 XCR1 INS LYN

Column: 41598_2023_33059_MOESM4_ESM.xlsx-KEGG-geneset-IFNB1
Caption: contained the information of 186 KEGG pathways and the corresponding gene sets (Supplementary Table **S1**)  Supplementary Table S1
Genes (50): HLA-DPA1 COX7C COX7B2 TTN MAP2K1 RASGRP2 PDGFA E2F3 PRKAR1A CBLC MYH7 WNT10A CLDN19 ARHGEF12 PIK3R1 SDC4 IRF9 POLD1 TRAF1 OR2T4 CLDN1 EPHA8 CCND3 GLA HLA-DMB CRKL CDK6 PLPP3 CACNG5 CASP3 GNG2 UBE2B IL20 SOS1 CACNA1C CCNB2 S1PR5 PHKG2 ZFYVE9 SDHA PPP1CB NECTIN2 POLR3D CD1C RPS28 HNRNPC SKP2 MYL12B PRKACG ACSL4

Column: 41598_2023_33059_MOESM4_ESM.xlsx-KEGG-geneset-IFNAR1
Caption: contained the information of 186 KEGG pathways and the corresponding gene sets (Supplementary Table **S1**)  Supplementary Table S1
Genes (48): GNAS MYLK2 OR52B6 ACAP2 GDA MAPK1 CACNG4 BAX INHBE BMP5 ACTG1 PLA2G2A CD1D CDC34 IFNA17 DCTN1 PDGFB E2F2 CASP7 ADCY2 ACTB LIMK2 MYH6 PIK3R2 FASLG MC3R MAP2K7 CUL1 NT5C3A PLCB2 RHOA COL5A3 HLA-DPB1 ATP6V0A2 PRKCI GGA3 CDH1 RAC2 PIK3CD EPHB3 IFNA21 H4C8 DDX5 RPS24 PPP1CA TGFBR1 MAPK3 PRKN

Column: 41598_2023_33059_MOESM4_ESM.xlsx-KEGG-geneset-IFNAR2
Caption: contained the information of 186 KEGG pathways and the corresponding gene sets (Supplementary Table **S1**)  Supplementary Table S1
Genes (48): PRKAG1 ROCK2 CD1E DHX8 ATP6V0A2 CPEB1 HRAS POLR2B SMAD3 LIMK1 DPYS ITGA6 ITGA10 TCF7 PIAS2 CASP3 MAP2K2 CACNA1F PLCB1 EPHB2 THBS3 PDGFRA RPS9 PLEKHO2 POLD2 IFNA6 PIK3CG CDC25A CXCL6 HLA-DMA OR3A1 BMP6 PRKAR2A HLA-DQA1 UBE2D1 VPS25 MPDZ MAP2K7 ATP1B4 MAPK11 UQCRB PIK3CA HSP90B1 SLC25A5 GYS1 MC2R GAB1 HLA-DRA

Column: 41598_2023_33059_MOESM4_ESM.xlsx-KEGG-geneset-TICAM2
Caption: contained the information of 186 KEGG pathways and the corresponding gene sets (Supplementary Table **S1**)  Supplementary Table S1
Genes (48): CALML3 MAD2L2 MAP2K6 MET UBA3 MAP2K5 PRKAR1B HRAS PRKCI UQCRB RAB22A ATP6V0D1 IKBKG POLE CCNE1 IFNA7 PLCB3 CD1A IFNA21 HSPA6 CSNK1A1L ADCY1 PTEN CXCL10 COL6A6 MAPK3 ZFYVE16 PIK3CB GABRR2 GYS2 PLA2G4A RSL24D1 MAPK1 SMAD4 DPYD FUCA1 PRKACA PLCG1 ACTN4 DES PDIA3 DNAL1 NECTIN1 SYK TGFB3 EFNA4 CACNA1S OR2AT4

Column: 41598_2023_33059_MOESM4_ESM.xlsx-KEGG-geneset-IL1B
Caption: contained the information of 186 KEGG pathways and the corresponding gene sets (Supplementary Table **S1**)  Supplementary Table S1
Genes (46): UBE2E1 PLCG2 ITGA8 COX6A2 PIK3R1 ADCY4 TGFB3 CCNB1 IFNA8 ITGA2 MAP2K3 ACTN4 MAPK13 SLC25A4 CCR9 RAP1A NPC2 MPL THBS2 GRIA3 EFNA3 PRKACB PLCB4 HLA-DOA OR3A2 RPS6KA2 INPP5D H4C13 HLA-DQA2 IL4 PDE6B MYH7 PRKCB CACNA1S TEC TCF7L2 RPS23 ANAPC2 THBS3 DHX38 TYMP EXOG POLR2A IFNA6 EHD1 CCNE2

Column: 41598_2023_33059_MOESM4_ESM.xlsx-KEGG-geneset-IRAK1
Caption: contained the information of 186 KEGG pathways and the corresponding gene sets (Supplementary Table **S1**)  Supplementary Table S1
Genes (47): TFDP2 INHBE TRPV1 H2BC11 UBE2E2 PIK3CD MAPK9 HLA-DOB COXFA4L2 RAPGEF1 CCL27 HLA-DQB1 UMPS CLDN15 GSK3B RALB PPP1CC IL4R COX6A1 PFN3 HRAS PRKCG TYROBP TNF SDC1 PLA2G4D LEPR SHC2 CCR2 ITGA1 GNAL RPS8 OR4F15 PIK3CG PIK3R3 ADCY4 GNAQ ATP6V0D1 ISY1 CKS1B MECOM MYH6 PLD1 PLCB3 PDE7A RAC2 MAD2L1

Column: 41598_2023_33059_MOESM4_ESM.xlsx-KEGG-geneset-CD40
Caption: contained the information of 186 KEGG pathways and the corresponding gene sets (Supplementary Table **S1**)  Supplementary Table S1
Genes (46): CACNG5 GRIA2 HK3 RAP1B CLDN10 PIK3R3 RALA ACE ANAPC4 PLA2G5 FGF23 RPS6KA3 IFNA10 CCL25 CD99 INHBB PRKACG UBE2D2 KLK3 AIFM1 CBLB PSME1 IL5 PRKDC RPS21 PLD2 EFNB1 UQCRH PIK3R1 XAB2 ENTPD4 UCK2 THBS1 ATP2B2 PPP1CA POLR2D WNT1 HBEGF PIK3R2 IFNA7 OR4F6 PRPS1 THBS2 GRB2 PRKCA ACTN1

Column: 41598_2023_33059_MOESM4_ESM.xlsx-KEGG-geneset-PIK3R3
Caption: contained the information of 186 KEGG pathways and the corresponding gene sets (Supplementary Table **S1**)  Supplementary Table S1
Genes (46): IFNA13 PRKCH ATF4 OR1C1 POLR2C SNRPG MAD2L1 PSME2 RYR3 ICAM2 INHBC CBL PIK3CG EP300 PXN IL5RA ATP2B3 GNAS IL6 POLR3GL LIMK2 PLCB4 NTRK1 CACNG4 TNC CDC20 IFNA8 UQCRFS1 RPS7 GRB2 CLDN22 PIK3CA POLR1E H4C5 GRIA1 CCNB3 MAPK10 ITCH PPP1CB MAPK13 FOXO1 SGSH MAPK3 EFNA5 MAPK1 DCN

Column: 41598_2023_33059_MOESM4_ESM.xlsx-KEGG-geneset-TBK1
Caption: contained the information of 186 KEGG pathways and the corresponding gene sets (Supplementary Table **S1**)  Supplementary Table S1
Genes (44): PLPP1 HSP90AB1 TK1 MAPK3 PRKACA PIK3CG ATP2B4 OR4C15 MTNR1A UBE2D3 CDC42 THBS1 ITK LIMK1 MYL11 SNRPE UQCRC2 H4C7 GUCY1B1 RPS6KA1 PAICS ARHGAP35 AP1M2 MAPK7 CAV2 MAP2K2 MAP2K1 PIK3R1 CXCR3 GNAI3 ANAPC4 IL6 RPL10L IFNLR1 WIF1 FADD DNAL4 PIK3R2 CSF3R EFNB3 ICAM3 GSK3B IFNA10 IFNA14

Column: 41598_2023_33059_MOESM4_ESM.xlsx-KEGG-geneset-PIK3CA
Caption: contained the information of 186 KEGG pathways and the corresponding gene sets (Supplementary Table **S1**)  Supplementary Table S1
Genes (42): SLC25A31 B2M LAT RPL7 CD68 BIRC2 PRICKLE2 MAPK3 PRKACB PTPRF PIK3CB SMAD2 CCNE1 UQCRC1 RAC3 H2BW1 ACTG1 SH3GLB2 OR1A2 CSK PRKCD SOS1 SNRPF TUBB6 ITCH NT5C1A WNT7A FGF18 NT5E RPS6KA4 LEPR YWHAQ CAV1 IFNA13 INHBA FGFR2 HLA-DRB1 PLCG1 GRB2 CLDN8 PIK3R2 SDHD

Column: 41598_2023_33059_MOESM4_ESM.xlsx-KEGG-geneset-CXCL9
Caption: contained the information of 186 KEGG pathways and the corresponding gene sets (Supplementary Table **S1**)  Supplementary Table S1
Genes (41): POLR2B MYL12B HLA-DRB1 TUBB PLCG2 APC IFNA16 PLA2G1B NDUFB3 MTNR1B CDC23 TK2 CLDN2 H2BC21 PARD6A OR4N4 UBE2Q1 IFNG CCL4L1 CASP9 MAPK7 EFNB2 F11R PLPP2 CD63 SNRPD2 WNT7B MAP2K7 YWHAQ KITLG SDHB HLA-DRA PIK3R1 GRB2 RPL6 GUCY1A1 PORCN PRKACG CAV3 MAP2K1 RAC1

Column: 41598_2023_33059_MOESM4_ESM.xlsx-KEGG-geneset-PIK3CB
Caption: contained the information of 186 KEGG pathways and the corresponding gene sets (Supplementary Table **S1**)  Supplementary Table S1
Genes (39): POLR3A COL5A3 SNRPD3 SUFU MAP3K2 SDHC ACTG2 GRIN2A PRKCE FOXO3 CHMP6 GNAS ITPR1 RHOA KIDINS220 RASA2 ANAPC10 PLCB2 OR56B1 ARHGEF12 CHEK2 PIP4K2A PIK3R2 PRKAG3 IFNA14 UPP1 TNFRSF19 PIK3CD HLA-DRA MAPK1 NDUFB1 IL2 WNT8A CLDN6 PLCZ1 GLB1 ITK MAPK3 LEP

Column: 41598_2023_33059_MOESM4_ESM.xlsx-KEGG-geneset-PIK3CD
Caption: contained the information of 186 KEGG pathways and the corresponding gene sets (Supplementary Table **S1**)  Supplementary Table S1
Genes (37): COX7B PRKACA PDE6H CTNNA2 WNT8B NDUFB2 FRAT2 HRAS KIR2DL5A CDC23 ARPC1A ENTPD6 ITPR2 CXCR4 TLN1 LEP TUBA3E OR2A1 VTA1 PRKG1 GRIN2B CLDN5 ACTB RAC1 CLDN19 CD40LG AGTR1 DES COX8A MAPK8IP2 SART1 RPTOR PIAS4 RCHY1 ABLIM2 MC4R CTSF

Column: 41598_2023_33059_MOESM4_ESM.xlsx-KEGG-geneset-TLR3
Caption: contained the information of 186 KEGG pathways and the corresponding gene sets (Supplementary Table **S1**)  Supplementary Table S1
Genes (34): PPP1R3C OR5I1 LAMC3 RO60 MANBA CLDN1 RAC1 SYF2 POLR2A BAD MYH7 ENTPD5 RASSF5 NCF1 SRGAP1 ATP2B1 UBE2W BCAR1 SOS1 GRM5 IFNA16 RNF41 PIK3R3 AURKA VAV3 WNT2 MAPK8 GABRD NDUFA10 RASGRF1 IL1R2 PRKCG EP300 PLA2G1B

Column: 41598_2023_33059_MOESM4_ESM.xlsx-KEGG-geneset-TLR4
Caption: contained the information of 186 KEGG pathways and the corresponding gene sets (Supplementary Table **S1**)  Supplementary Table S1
Genes (35): NDUFAB1 COL6A2 KIT EFNA2 PIK3CG PDE6G MC5R ITPR1 CDK4 TRIM21 MAPK1 CTNNB1 ENTPD3 COX7A1 CBLC DNAJC6 CALM3 PRKACB IL26 MYH6 ROCK2 MAN2B1 MAPK9 PPP2CB WNT3 CASP8 RAPGEF1 PRKCQ CRNKL1 OR2A12 SOS1 WWP1 GSK3B MAP2K5 ICAM1

Column: 41598_2023_33059_MOESM4_ESM.xlsx-KEGG-geneset-TAB1
Caption: contained the information of 186 KEGG pathways and the corresponding gene sets (Supplementary Table **S1**)  Supplementary Table S1
Genes (36): CD70 WNT5A ENTPD1 RASGRF2 PPP1R3A COX7A2 COX7C MT-ND6 NEO1 CLDN11 IL19 GABRE PPP3CB H3C4 MAPK10 PPIL2 SMC3 RASA1 ASAP1 MAPK1 ATP6V0E2 PSAP CLDN15 MOS COL6A3 CDKN2A U2SURP OR7D4 RPS6KA1 EGFR ARF6 POLR2D PTK2B ADORA2A WNT16 GNB5

Column: 41598_2023_33059_MOESM4_ESM.xlsx-KEGG-geneset-TLR1
Caption: contained the information of 186 KEGG pathways and the corresponding gene sets (Supplementary Table **S1**)  Supplementary Table S1
Genes (36): ELOC PRKCZ RAMP3 TRPC1 PRKACG GABRG1 CDKN1C CTNS MT-ND6 KIR2DL1 FGFR4 PIK3R3 TNFRSF11B NT5C1B ITPR2 DLG1 IL10 YWHAQ COX6C HLA-C LYN PLCG1 H3C1 EFNA1 PPP2CA OR9A4 CLDN7 DCK RPS6KB1 PLCB1 CTNNB1 COL5A2 WNT3A CHMP1B NDUFA9 HNRNPA1

Column: 41598_2023_33059_MOESM4_ESM.xlsx-KEGG-geneset-FOS
Caption: contained the information of 186 KEGG pathways and the corresponding gene sets (Supplementary Table **S1**)  Supplementary Table S1
Genes (35): POLR2C DPYSL5 OR5C1 LEPR PAK1 HLA-B PLCB3 CDKN1B RAMP1 PPP2R1A PRPF3 ATP5F1B NDUFA9 WNT6 SLC25A31 HRAS COL6A1 LIPA UBE3C MYL12B CLDN22 PPP3CA MAP2K6 PLCG2 MT-ND5 PSD2 GABRG2 NT5C IL10RA DVL3 MMP14 TMSB4Y VAV3 H2BC18 RPS6KB2
